Paper: PMC7648725
Source: Rummagene, which extracts columns of genes from supplementary tables. Genes are given as human symbols even where the study used another organism, and not in the table's order.

Column: v1.xml-Table_1-Gene
Genes (7): PPP1R15B, DNAJC3, WFS1, IER3IP1, CISD2, EIF2AK3, INS
